Paper: PMC7340865
Gene lists read by software from the paper's tables and supplementary files (Rummagene). Names were converted to human gene symbols, whatever the organism studied; row order is not kept.

Column: bsr-40-bsr20200596.nxml--Gene_Island_name
Caption: sites with respect to smoking habit with FDR < 0.05 from statistical model 1 [**Table 2**]  List of differentially methylated CpG sites with respect to smoking habit with false discovery rate (FDR) < 0.05 identified with model 1, their corresponding effect size, standard error, P-values, FDR, and genomic regions in relation to both gene region (TSS200, 0–200 bases upstream of the transcriptional start site; TSS1500, 200–1500 bases upstream of the TSS; 5′UTR, within the 5′ untranslated region, between the TSS and the ATG start site; Body, between the ATG and stop codon irrespective of the presence of introns, exons, TSS, or promoters; 3′UTR, between the stop codon and poly A signal) and CpG islands (Shores, 0–2 kb from CpG island; Shelves, 2–4 kb from CpG island)AVPR1BGFI1GNG12RAB3GAP2RFX5RUNX3chr1:11119030-11120634–INPP4Achr2:233283397-233285959chr2:39351355-39351733GPR15TGFBR2AHRRMYO1GCNTNAP2ZMIZ1ARRB1LRP5ETV6C14orf43ITPK1chr16:30669107-30671155CCDC55CWC25RARAF2RL3PPP1R15ADLGAP4ETS2
Genes (25): CNTNAP2, ITPK1, GFI1, GNG12, DLGAP4, CWC25, AHRR, F2RL3, GPR15, MIDEAS, LRP5, RAB3GAP2, RARA, MYO1G, TGFBR2, NSRP1, AVPR1B, ETV6, ETS2, PPP1R15A, RFX5, ARRB1, INPP4A, RUNX3, ZMIZ1
